Paper: PMC12756073
Gene lists read by software from the paper's tables and supplementary files (Rummagene). Names were converted to human gene symbols, whatever the organism studied; row order is not kept.

Column: fmolb-12-1719463.nxml-TABLE_1-Genes
Genes (6): GAPDH, IL10, IL1B, IL4, IL6, TNF

Column: fmolb-12-1719463.nxml-TABLE_4-Target
Genes (7): ESR1, IL1B, IL6, PPARG, TGFB1, TNF, TP53
